Paper: PMC5681506
Source: Rummagene, which extracts columns of genes from supplementary tables. Genes are given as human symbols even where the study used another organism, and not in the table's order.

Column: 41598_2017_15712_MOESM6_ESM.xls-cis-GeneSymbol
Caption: predicted the cis-regulated genes at the top of differentially expressed lncRNAs (see Supplementary Table **S5**)  Dataset 5
Genes (70): MMRN1 NKTR HYLS1 PPM1N NSRP1 ANKRD36 MSRB2 TBC1D15 PKNOX2 STK32A ZBTB47 IGLL5 PSMD3 CDC20 CSF3 PLCE1 ARHGAP40 FAM111B COL6A5 EHF PATE4 MGST1 EYA4 CD36 TUBG1 TAMALIN NME2 RAB21 GNAZ MSL1 ZNF276 CASC3 FHL1 MLST8 FOSB ACAD8 CANX PSMD9 PLEKHN1 PKD2 LSR JAM3 KCTD5 STT3A TBPL1 FEN1 PTPRQ RAMP2 C6orf141 CCL17 GRK5 ARHGEF38 GINS1 CAV2 CDK7 GLYATL3 NHLRC2 MINDY4 EGR1 ARHGAP11A GABPA CCNF FGF17 SYNGR2 LEPROT CDKN3 FAM53C ACVRL1 THRA PEA15

Column: 41598_2017_15712_MOESM3_ESM.xls-Table2_mRNA-Target_ID
Caption: ADC samples, and 1997 lncRNAs and 1908 mRNAs were downregulated (see Supplementary Table S1, **S2**)  Dataset 2
Genes (1931): CD274 AKR1B10 PDK4 PLCB4 STK38L GPR4 ADRB2 CXCL3 ANKRD12 MYZAP ZFYVE9 LHFPL6 NHSL1 NCAM1 PEBP4 OSR1 LMTK1 DNAJB4 ANKRD34A ZSCAN18 LARP6 TMEM255B TM7SF3 IL22RA2 HNRNPA3 MYRF CRABP2 ZNF704 CYS1 NECTIN4 MYOCD PAICS TMEM200B ACP6 GAB2 SPINK14 PLEKHH2 H4C1 CES1 CSRP2 SSR4 H3C7 EPB41L5 INPP1 PTPRH PPP1R14B ATP6V1C2 MT1M BCL6 CALCOCO2 IRX6 CDO1 KCNMA1 TPH2 GIPC2 SHANK2 NME1 OTC GARRE1 CBX7 PNPLA4 DGKE SPNS2 H3-3B PDK1 CEP55 SPARC ARPC5 MASP1 PKD2 S1PR1 NEDD9 SLC35F2 OSBPL6 PITPNM2 BMP2 SH3GL2 FUT6 PTGIR SH3D19 JUNB RUNX1 REEP6 SELP SEC63 UQCRQ ADGRF1 CTTNBP2 ABCA8 SYNPO2L ECSCR PRSS3 VCL MME C19orf81 MYO7A HACD4 TLE1 SLITRK2 GIMAP1 SCARA3 HIGD1B TTC7B H3C11 STARD3 GPRC5A HBD AGTR2 EGFL6 ALDH3B1 IL7R TMEM245 FOSL2 FOXO3 SLC5A3 MAP4 TRIM31 CCDC102B HERC2 CRISPLD2 ECE2 KIF1A NEK6 SGCB CXCL2 AOC3 EDNRB IRS2 EFNB1 LAMB2 EFCC1 THRB OMD ROBO2 PTPRB H2AC17 MMP1 EMCN OCIAD2 ANO2 DOC2B ANKRD29 CYBRD1 RAPGEF3 RASD1 ROCK2 SEMA4B ID1 NR2F2 PGAP4 PHACTR1 LMO2 CD109 NR3C2 VSIR CALCRL CAV2 FLT4 BMP6 NOVA2 CARD8 PAIP1 PCNX2 H2AC16 ARHGAP11B DPY19L1 CUL3 KIAA0040 ARHGEF19 SAC3D1 ADH1C HMGCLL1 MAOB ADAMTSL4 C1QTNF7 AFF3 JAM2 EGFL8 RASSF2 ZBTB21 IRF1 ING3 MUC1 NEBL MPZL2 INPP4B NCALD ETV1 NDNF TAL1 PODXL CNN1 PSG8 THRA CENPM MOB4 TPSD1 ABCC3 CENPH FDCSP ARL6 DLL1 PLCB1 SGK1 SLIT3 SRF GMPR SEMA3G ATP1A2 CAPN8 CEACAM1 ABI3BP KCTD12 TMOD1 DUSP1 TBC1D1 SNRK SLC29A2 MELTF NKD1 UBE2T ARHGAP6 TTC32 ADAMTS8 HS3ST2 HBB PDZK1IP1 GNAI1 FAT4 CST1 ID2 AP3M2 MAP3K20 TPBG CD34 FRMD4A TAMALIN PREX2 PTPN21 SERINC2 TRIB3 GFUS RASL12 ARHGEF10 MED13L TBX5 RECK PEAK1 MSRB3 LYPD1 STXBP6 NDRG2 PITX1 GATA2 TMTC1 PLAC9 APBB2 AIF1L SCN4B TLR4 CYP2U1 PRICKLE1 NLN DIO3 TFCP2L1 LEPR PIAS1 MAL2 SBF2 KLF13 BEND7 MICU3 GRB10 LCA5 MFAP3L RAB23 CRY2 VSTM4 MCC TP63 GARNL3 AK4 TONSL FRMD4B LGI4 SLC12A8 DAPK1 BCL3 KLF2 HOXD1 ITCH FBXO21 ZFP36 SH3BGRL ZYX HOXA5 KCNJ5 LRRFIP1 ADAMTS9 FAM124B VAT1 SOX7 FRMD3 NUF2 DIPK2B VWA3A BLK CAT FIGN GRIA2 GPT2 CHPF BZW2 DAB2IP DPYSL2 FGF7 GIMAP7 FAM76A SLAIN2 TMEM178A IL18R1 AP1M2 DSG2 SLC7A5 DLL4 FOXO1 ZMIZ1 C4B KRTCAP3 TNFAIP1 MTHFD1 CNTNAP3 SLC5A9 DMAC1 AJAP1 MARVELD3 ELAPOR2 ZNF366 KCNB1 ST6GALNAC6 RAPGEF4 EPAS1 HEY1 DACH1 PYGM CCNF JAM3 CFLAR SETBP1 ABCB1 MACF1 STT3A SYTL4 CDKL1 GHR ANOS1 P2RY6 SMARCA2 EYA4 KRTAP19-5 IFNGR1 TPSAB1 WNT7A ENC1 SULT1C4 HOXC11 PHACTR2 PPP1R12A CD160 AURKA SPAG4 KAT6A CCDC3 KCNMB4 ADORA3 FOXF2 SPAG5 NIPSNAP1 PECAM1 SLC35A2 PSMF1 SASH1 GNE FCN3 OPTN TCF4 CCDC82 FXYD1 KIF20A MAMDC2 RGS9 FRYL TAFA5 SLC31A2 S100A14 GFOD1 KDM6B PCDHB5 CNKSR2 FILIP1 NPM1 RCC1 ADHFE1 ABCB6 KBTBD13 CLSTN2 MCF2L NTF3 SH3RF3 MTMR9 NFKBIA HECW2 NHERF2 ECM2 SLC44A2 LIMS2 ASPA THBD RGS20 ZNF549 TCF21 MS4A15 ZEB2 RGCC ADGRL2 ACVRL1 SPATA13 SPC24 SPATA2 TMEM237 CHI3L1 AKAP12 PLPP1 PHF2 CA9 FIBIN LCAT HBEGF APCDD1 KANK3 PRUNE2 LRATD1 C1QTNF6 PHEX LMOD1 MCOLN3 ESAM DLC1 CCNB1 SLC35B2 LRP8 SPC25 SGCE IL5RA CLEC1A TMEM74B NOTCH4 TCP11L2 SMTN VIP ANKRD33B GJA5 BMPER TSPAN9 ADAM32 NDEL1 SEL1L3 KLK7 HSPA2 CALM1 DNM3 MEF2A STK32A NES UTRN CCSER2 MAB21L4 KCNJ8 ZNF485 CLSPN PTPRQ KAZN GABBR1 DBNDD1 MPDZ CEACAM20 ADAMTS15 MAP3K6 TRIM2 FOXF1 FAM241A GALNT16 MXD4 ADGRL3 ELMO3 GAS6 PXDC1 ZNF423 ADCY1 ASPM ADGRB3 PHF19 MELK OBSCN FUNDC2 FYN ARRB1 TOP2A HACE1 AFF1 GJD3 OTX1 GHITM PGM5 MYCT1 PANX2 DLGAP5 PTPRN2 H2BC9 SH3GL3 LEFTY2 IL31RA HMGA1 IKBKE FOXO4 KAT2B PPM1J SAPCD2 TIPE3 HDX STARD9 BOLA3 CACNG4 SERPING1 MGAT5B FBLN5 RNF11 TRIP13 SHANK3 LAD1 KCNJ18 CCL21 SLCO4C1 NECTIN1 ZEB1 GOLT1A CRACDL MZB1 CCN1 LRRC8E PTPRG IKZF2 PDE1C ITIH3 CAMK2N1 CCL14 PNMT RAMP2 EHD3 PPM1D DPP4 SEC61A1 SMAD9 TBX3 CARMIL1 PRR15L DSEL TBX2 SLCO5A1 CTNNAL1 CCNA2 SNRNP25 SSTR1 BNIP2 PAFAH1B1 CHEK1 RHEB PRKCZ TPST2 PDCL HMCN1 KIF4A CAMTA1 PKP3 RASAL2 TMED9 ARHGAP26 MGARP CCDC69 SLC19A1 COX4I2 MAP3K9 ECRG4 MYH9 NCOA7 ATG9B PDS5B RTN1 CCM2L MUC15 PRKG2 ADAMDEC1 NXPE3 SLC35F3 EDARADD VLDLR TMEM64 CD93 BTNL9 TKT EIF1B TUBE1 INMT TYW3 HLA-E PDZD2 TMEM108 IFT57 SCN7A ADH5 SPRY2 PIPOX MAP2 BDNF SIPA1L2 WNT2B SIRPB1 LIFR SRPX CPED1 GLB1L2 ONECUT1 ARHGAP31 C10orf67 PPM1F VSIG1 CLIC5 CNN3 CBFA2T3 RELN FOSB HSD17B11 MCAM PCDH11Y NID1 ITIH5 LAPTM4B HS6ST2 GJA4 SH3BGRL2 PODNL1 TOX2 ASPRV1 PALLD CRIP2 FGFR2 PLEKHG1 TUB FBLN1 TPX2 TANC1 CD69 RBP4 A2M LIMD1 FZD7 OAZ3 ADIRF PREX1 H2BC21 NHS ETS2 NR5A2 RASIP1 ENAH CNTN1 RIT2 EARS2 UQCRB ADGRD1 MAP1LC3C NACC1 OLFML1 LDLR MIDEAS DCAF4 SYNM GPX3 IL6ST AXIN2 PCDHGB7 RNF43 H3C4 CLIC4 HPSE2 SOBP SLC11A1 COL6A6 TRPC1 FERMT2 DENND2C HSPA12B PDCD6IP SYNE2 TGFB2 KCNN4 MYH11 FERMT1 JUND FUT2 SULT1A2 NOSTRIN ST6GALNAC3 KRT8 TK1 PABPC5 WWC3 AP1S1 SOD3 LAMC1 ALDOA PER2 PLA1A SRGAP2C SMAD1 PCF11 PSAT1 SMPDL3B GALNT7 FUT8 PPP1CB PLK1 NUDT17 C6orf141 HRCT1 CCR8 TDRKH FMO2 EIF5 MFAP4 SORBS1 LRCH1 IGF1R NEK3 PLEKHM3 NR4A2 IL16 COL13A1 GINS2 RFTN2 GDF10 NPR3 LAMA2 GRAMD1C SPOCK2 CDH23 SUN2 CCN2 HEG1 RNF180 LSR ZNF287 PARP1 TMSB15A DDR2 MGP RNF38 ARRDC2 ANXA3 THOC3 FCRL5 PCDHB4 SKAP2 DCTN5 C7 TREM1 DKK2 TUSC3 TMT1B SLC39A11 KIAA1328 MTURN LARGE2 SEMA3D GPRC5C PPAT KITLG ADD2 FSTL3 ART4 SBSPON HHEX CDH5 ZDHHC11 EBF1 SNCA SPRR2E SLC67A1 ARAP2 WFS1 MNX1 KDR FZD4 COL10A1 KIFC1 KCTD3 ANGPT1 CDKN2A PCOLCE2 MMRN2 ANKS1A NXPH3 LAMC3 MMEL1 ZNF697 DERL3 RPS21 EXO1 PCDH12 PLA2G4F CLEC14A CYYR1 GNG11 MYL12A DOCK9 ACACB MYO15B PKDCC KIAA1549 SLC38A2 PTGR1 AQP4 SOCS3 SLCO3A1 PRKAR2B LPL SPON1 RAB11FIP1 PKHD1L1 MEOX2 MBP SNX1 SH2D3C LAMP5 CDC42EP2 ARLN FARP1 MXI1 COL6A2 TPPP TSPAN2 FAT1 PUSL1 PPIL1 PLCL2 FAM229B EME1 STN1 IL3RA FXYD6 LRRC32 PLXNA3 CAB39L ANKRD1 ELMO1 PZP DCBLD1 FUT3 RECQL4 CNTNAP3B ARHGEF25 PCDHAC2 NPTX2 B4GALNT3 CSRP1 LDAF1 KCNK5 SRD5A3 CD302 BORCS7 CYTL1 STOM SLC39A8 SLC9A7 PLCE1 CFAP251 BMPR2 ACTG2 HSD3B7 CTSW KDF1 PRSS2 AGER MCM4 GRIK4 SOSTDC1 TLL1 PXN CELA3A ERO1A JAZF1 TMEM204 RALA SLC40A1 FAM107A DCN CADM1 SRPRB TYMS NDRG4 NEK2 TSPO2 SECISBP2L NAB1 RASSF8 FMO3 MSTO1 NODAL PGAP1 RXRG JHY CCBE1 CDH1 H3C10 TIMCC CHPT1 LZTFL1 CYP27B1 SRPK1 APBA2 RAB19 EFNA4 IVL HSPB7 ADRA2C PPP3CC LSAMP CHDH DENND3 RGN RND1 SLC6A4 KLF9 ZNF106 CCDC167 FLT1 RUNX1T1 CRY1 SLC50A1 PRELID2 CLDN5 SYN3 HTATIP2 ARMCX1 DECR2 ZDHHC2 HIF3A MB21D2 DPEP2 TTLL7 WFDC2 KNOP1 SERTAD1 CDH19 SALL4 SPTBN1 DSPP STON1 TMEM184A ITM2B EMP2 BRI3BP IL6 SLCO2A1 PRNP FOXP2 SMAD6 TSPAN18 ADRA1A H3C12 RXFP1 MET SMCO4 PTK6 GIMAP8 FEN1 AHNAK CDC14A SOX17 CST2 HACD1 GRIN2A RPS6KA2 KBTBD11 NTN4 PRELP PLEKHA1 MRPS34 HLF FRMPD3 TMEM177 SLC5A4 TRAK2 N4BP3 ZHX3 CA3 XRN1 ICAM2 KCNAB2 HIPK1 WDHD1 HMBOX1 DPP6 STK17B PRXL2C KLF12 RBMS3 COL1A1 GMFG EDN1 TMEM47 ADH1A MROH1 SLC25A15 KIAA0408 CHRDL1 SFTPA2 OLFML2A TIMELESS MAPK13 PRR5L C8orf58 C1orf21 SLC35G2 PDIA4 VEGFD BMP4 TUBB3 VSNL1 LIMK2 MMP11 THSD1 EPCAM PCGF5 ARHGAP24 ARHGAP40 F10 TFAP4 ITGA5 NCOA1 SEC14L1 TLE5 UPK3B PDZRN4 NACAD HOXA6 STX12 TMEM100 PCYOX1 GPC3 TNC PPARGC1A PDGFRA PCDH10 RADIL PTPRR PDE3B ALDH1A1 SEMA6D PPFIBP1 PLPP3 APBB1 SESN1 PNRC1 TMEM273 TNS3 BCO1 PITPNC1 MYLK S100A3 ATXN3 PTCH1 SLC24A3 ANGPTL1 STARD4 HMGCS2 COX7A1 CCDC17 CNTN4 KLF3 TSPAN7 PLEKHA3 LMCD1 STX11 ZNRF3 STK39 PHYHIPL PBX1 SEMA3B SIRT1 ALDH2 IL18RAP PDPN TIMP3 SH3BP4 H2AX SEMA6A LRRC36 EPHB2 RAMP3 PRKCH VGLL3 CACNA2D3 TMEM170B ANKRD46 CLN5 PIEZO2 H3C15 PCDHB15 BTBD3 FOXP4 TMEM132A RMI2 HINT3 BMP5 IL17D STX1A RHOBTB1 NFYB LRRC8C H2BC5 GPRASP1 MS4A7 KIF18B KCNT2 SCARA5 AAMDC RARB NFIB CHI3L2 AGPS GLIPR2 ABI2 TNNT2 SLC33A2 FRY EPB41L3 SOX5 NEXN GRHL2 ARL13B TLN1 PLPP4 RGS7BP BACE2 FUT1 OGN SLC24A2 GALNT18 CCDC180 HSPB8 ARHGEF3 DKK3 RNF182 MAD2L1 SERINC1 ATOH7 SLC25A25 DNAJC18 SOCS2 GALE PSMD9 CLPTM1L SERPINB9 RPS20 ARHGAP23 PDLIM1 CCDC85A ZNF529 SNX22 RARRES2 SLC41A2 GPM6A RNF144B WTIP EFEMP1 AKT3 CFP TTC28 SMIM10 CLIP4 TBX4 FOXN3 KCNK1 FAR2 MEF2D PI16 ROR1 KRTAP4-1 GPRIN1 TRIM59 CASKIN2 PGR SLC2A3 DNAAF9 CLDN1 FCGBP CLTC AMOTL2 AGPAT4 ARHGAP42 DOCK6 LMBRD1 QPCTL COL4A5 TOP1MT LDB2 MAGI1 SYNE1 AIFM1 WFDC1 TNS1 NFIA CENPF WIF1 ATAD3C MPP3 SDC1 ZCCHC24 MCM2 ZDHHC9 GUCY1A2 FLYWCH1 DCDC2B HEYL AKAP19 LAMP3 KIF26B NOP16 WNT3 CLDN18 ARID2 SGMS1 ID4 TRIM46 CFAP161 HPCAL1 MVB12B KLF4 NHSL2 PTGDS ADH1B MED18 SAMHD1 ST8SIA6 RPS4X SRGN PPP1R15A AGTR1 ABCA6 H2AC4 FHL5 ST6GALNAC5 GSTM2 ARHGEF4 PCDH18 ARC AP1S2 ATP7A MAP3K8 NFASC DTNA ICA1L PODXL2 CD300LG MYBPC2 DZIP1 SGCD DNAH17 LTBP4 C1orf210 WNT11 ITPR1 CELF2 CLDN22 JCAD DNAH14 KLF6 SRGAP2 ABHD6 PLEKHO2 ADARB1 SLC1A1 TTC21A CEP68 KAT6B CCL4 MST1R TMPRSS4 SFTPA1 LRP4 GABARAPL1 CKAP4 SCD5 SLC6A14 TMC2 GPR146 CBX8 ANO6 CSRNP1 PPP2R5A PDGFB LHX6 AR MUSTN1 PDE6A PLAC8 THSD4 PATJ ADD1 VPS37B PARD3B HOXA2 TNFRSF18 KL SRSF7 ATOH8 SGPP2 SLC2A5 CPAMD8 SMAD7 GPD1 ZBTB16 CATSPER3 HHIP C11orf96 ITGA1 PEAR1 TMC4 NKPD1 CRYAB P2RY14 C5orf63 SLC19A2 TNNC1 BDH2 CFB ACSS3 ALG1 COL6A5 MICOS10-NBL1 SPINT2 ZNF439 ROBO4 KDELR3 MGAT3 NFATC1 PVR USP6NL CXCL12 CGNL1 BEST1 ANKDD1A ENTPD1 FOS EVI5 TOX3 ERI2 HBA2 NRN1 CNRIP1 FKBP1B RGS5 MB CENPU MEIS2 OXR1 CFD TNXB EFR3B EML1 RILPL2 KANK4 CAP2 CLMN PLEKHN1 CAV1 CABCOCO1 FGF14 ADGRG6 CCDC68 ZDHHC14 GPER1 FOXP3 BOP1 FBXL7 IL4I1 TMEM44 FAM162B MID1 CAV3 SLC2A14 ERG FGFBP2 LAMA4 DEPP1 ARHGEF37 WASF3 RLN3 PAFAH1B3 GNG2 SH3RF2 CAVIN2 TSHZ3 LRRC2 FBXO17 RAB21 S100Z ARHGAP25 RGS9BP MYADM B3GNT3 NEDD4L VAPA LAMA3 PALMD MCL1 JAKMIP2 KCNA5 NYNRIN HYAL1 RNF125 PALM2AKAP2 ABLIM1 TIMP2 SMAD4 PRKG1 RIPOR3 AMACR FAM124A SLC8A1 ENTREP1 COLGALT2 GADD45B TEDC2 PTPRM ARHGEF38 BTNL8 PLSCR4 BMX POU2F3 KLF7 PCM1 MTFP1 ABT1 ESRP1 PRX TACC1 KIR2DS2 LMO7 PRKCE FHL1 NRG1 SLC1A4 DEPDC1 PIK3R1 IQCJ-SCHIP1 TEX9 LONRF1 RND3 GOLM1 RIMS3 SPP1 FLRT3 CSPG4 H2AJ ALG1L2 GNLY TRIOBP TMX4 EOGT ODAM MYL9 USP47 ITGA8 USP25 ANK2 XAGE1A PABPC1L TGFBR2 FBXO2 PKN3 MAP3K12 LRCH2 ZNF215 S100B TPPP3 CDON RHOJ PRDM5 DPH3 ZFP69B THBS2 L2HGDH PTGER4 PPIC AFAP1L1 SIK2 RORA AFF2 KANK2 FREM1 GGCT MATN3 NPNT PDE2A ANTKMT RANBP3L SCEL CD99L2 JADE1 USP53 FEZ1 ALKAL2 SDF2L1 ABLIM3 EPHA10 SFTPC ADIPOR2 TANC2 ELN LGR4 P2RY1 CYCS DCDC2 KLF11 CD36 NPHP1 METTL24 SGCG REEP1 H2BC17 GPR153 UPB1 NFIL3 CNIH4 UBE2E2 LBH MAP4K2 RPGR SLC24A1 GIMAP6 VIPR1 KALRN MND1 SPATS1 CCN5 SLC12A7 WNT3A CLU SH3BP5 COL4A3 PCDH17 RHOB S100A2 MOCS1 PER1 DAAM2 SNTB2 RNASE4 DOK6 HAS2 TJP1 PROS1 SAMD9L ARID5A HAPLN3 DIXDC1 GIMAP4 SPARCL1 EFCAB7 CD5L DMD PPP1R14A PPM1K SPX PPARGC1B GRAMD2A ZFAND5 ITPRIP GIPC3 GATA6 MAPRE2 SATB1 GPIHBP1 TNFAIP3 SLC25A10 VDR CDK1 QKI GLB1L3 PLK2 DNAJC27 UNC13B E2F7 RBM43 BACH2 MPRIP LYVE1 TNS2 RAB11A BCL11A PKNOX2 FAM167A PPP1R12B PHF10 TBX1 ENTREP2 H3C6 PMP22 CDH3 EGR1 SELENOP SESTD1 FZD1 SPART SBDS TGFBR3 HELLS FABP5 LIMCH1 ULK4 RTKN2 CHRM3 XDH KIAA1671 EPB41L2 HSPB6 GPD1L LRRC49 MXRA7 CLEC4M GKN2 DCHS1 FANCA NMNAT3 PDE8B GPM6B SERTM1 XKRX DST IL33 RBP7 TUBB6 BUB1B GALNT9 TSPAN14 HYLS1 BCL6B MEIS1 INPP5A SLIT2 AHCYL2 LIN7A SPINK1 CALCOCO1 IRF4 NOS1 STIL NKD2 ARAP3 SNRPE REM1 SEMA5A CSF3 ARHGAP29 INAVA HMGB3 RFX8 ENG ARHGAP28 LARP1B CACNA1D CXCL13 FGF13 SIK1 TMT1A SWAP70 ENO1 MBD5 TJP2 TLE4 SDCBP SPRING1 ACADL SEC61G GMDS H2AC13 ZBTB34 TMEM88 TIE1 SPDEF C4A PYCR1 CDCA8 TNFSF15 PLEKHA2 UBFD1 KRT83 VGLL1 FGD5 BIRC5 DNASE1L3 SLC16A12 MARCKS CD1A CSGALNACT1 MAL SYDE1 C1orf198 SYNPO2 ZNF587 TIMP1 ARHGEF40 VAMP5 KLF10 OLFML3 RFLNB H2BC12 SULT2B1 ITM2A MYO1B SVEP1 IGSF10 SMTNL2 SNTG2 HKDC1 EMID1 FRAS1 BCL2 NCKAP5 ZWINT PTH1R SUPT7L ADAMTS1 PDLIM3 APOLD1 GIMAP5 NR2F1 IRAK3 SCAI VXN PALD1 BTG2 PHLDA2 TBC1D2 ATF3 SPR KCTD15 PABPC3 LDB3 STARD13 GASK1A FCRL2 OTUD1 REV3L PIP5K1B KIF11 CHN1 RBP1 ITLN2 FLI1 MKI67 IGLL1 TEK RASGRP2 PKIG BET1 MYH10 IL2RA SYT15 CDH13 PRDX4 SUSD4 RAB8B ZDBF2 RCAN1 PROM2 IGLL5 TTN USP15 NT5E NGEF KIF22 SYT11 PPARG HNF4G PIWIL4 ADGRL4 DAPK2 DOCK4 STX2 CACNB1 UACA ADORA2B SLC28A3 ADCY5 ETS1 FCRL6 GPAT2 RHBDL2 RFX3 CKS1B CRIP1 ATF7IP2 BNC2 CBLC IER2 RYBP SYDE2 PDZRN3 CPNE7 POU2AF1 FILIP1L TSC22D1 NTNG1 GALNT10 CAVIN1 PCDHGC3 TP53INP2 CCL13 CDKN1C SGIP1 HEXIM1 IQCN SPTAN1 BTBD8 IL33R ADCY4 MTMR10 METAP2 ZNF792 RELL1 P3H4 ADRB1 RETREG1 ANLN CP QTMAN PLPP2 ARHGEF6 SH3GLB1 PAPSS2 MAFF GRK5 C1orf115 ATXN1L DUSP8 KCNK3 AMOTL1 ARHGAP44 ADAMTS7 SLFN11 FABP4 GAS7 RRAS CDKN2B AZGP1 USHBP1 JUN STEAP3 ATP10B OTULINL ZNF398 TAFA4 NDN ARHGEF26 H3C2 SRD5A1 BMERB1 GRIA1 SYNE3 LATS2 NAV3 SLC19A3 IGFN1 FCRL1 CHRM2 VWF ABCC9 HCFC2 LILRB2 CIART EEPD1 PRICKLE2 TMEM92 TIAM1 RDX CDH6 RSPO1 RAB27B GPSM1 PLEK2 SYNC NMUR1 SLCO4A1 ITPRID2 CETP CA4 SPON2 ADAMTSL3 CRTC3 FNBP1L MTCL3 ZDHHC11B MYO19 CLEC3B RSPO4 PCTP HSD11B1 AGTPBP1 GREM2 SFN CYP24A1 TMEM45B ZNF331 KIT HABP2 AOX1 SACK1A RASGEF1B

Column: 41598_2017_Article_15712.nxml--Gene_Symbol
Caption: 200 most differentially expressed lncRNAs in each subset were selected for further analysis. LncRNA NR_0**3**  Target genes of NR_038190.1PIK3C3PTPLAD2SYNGR1ZAKAPPBP2SPATA13CBFA2T3SNX1CCNDBP1NHSL1FIGFWNT7AKIDINS220JPH4F10
Genes (14): ANXA3 ITGA8 PIP5K1B TBX4 BDNF RAPGEF4 TTC28 PLEKHH2 GIMAP1 CTDSP1 PRKG2 SACK1A FAM162B SH2D1B

Column: 41598_2017_Article_15712.nxml--Gene_Symbol_1
Genes (15): SYNGR1 NHSL1 MAP3K20 F10 KIDINS220 APPBP2 SNX1 VEGFD CBFA2T3 SPATA13 CCNDBP1 JPH4 HACD4 WNT7A PIK3C3
